Paper: PMC11074026
Gene lists read by software from the paper's tables and supplementary files (Rummagene). Names were converted to human gene symbols, whatever the organism studied; row order is not kept.

Column: 18_2024_Article_5237.nxml-Table_1-Gene
Genes (18): ENPEP TACSTD2 GATA2 ACTB GATA3 EGFR HAND1 PRDM14 TFAP2A SIGLEC6 KRT19 VGLL1 TFAP2C SOX2 KRT7 POU5F1 NANOG DAB2
